Source: Rummagene, which extracts columns of genes from supplementary tables. Genes are given as human symbols even where the study used another organism, and not in the table's order.

Genes (6): GYPB, HGF, MMP12, NGF, NRG1, SERPINB3
Column: fpsyg-12-766754.nxml--Variables
Caption: CFA, and average variance extracted (AVE), and the summary of results is presented in **Table 1**  Descriptive statistics, discriminate validity, and correlations among variablesMEFAIPEIGGFHGFNGFGPBSCCCRMeanSD

Paper: PMC8591022
